Paper: PMC10628221
Source: Rummagene, which extracts columns of genes from supplementary tables. Genes are given as human symbols even where the study used another organism, and not in the table's order.

Column: 41598_2023_Article_46457.nxml--Unnamed_0
Caption: Each component of the volatile fractions V1–V**3**  Antiproliferative activity (MTT assay) of different samples from L. monopetalum. IC50 ± SD values are expressed in μg/mLS1F2F3F4F5F6F7F8Residue A’Residue BResidue C
Genes (7): ATP5PF, F2, F3, F5, F7, F8, PSMD1
